Paper: PMC13538756
Gene lists read by software from the paper's tables and supplementary files (Rummagene). Names were converted to human gene symbols, whatever the organism studied; row order is not kept.

Column: DOM-28-9450-s001.xlsx-TableS6-Unnamed_3
Genes (91): IGF2BP3 IGF1R KCNB2 SLC30A8 MAST4 CCND2 VEGFA PIM3 TCF3 RBM19 PROX1 CTTNBP2 NNT MAST2 GRAMD2A RAI1 SLC39A11 PDGFC MACF1 MBNL1 LPL ARPP21 DCC FTO LMX1B PDE3A VPS53 THADA GMDS FCGRT ANKH MAP2K5 COMMD9 TFDP1 FRMPD2 ZC3H13 SLC12A8 BBIP1 ESR1 BDNF TCF7L2 WFS1 KBTBD8 ADGRL2 PLEKHM2 HSPA4 EP300 TSEN15 NRXN3 SOCS2 HAUS6 OPTC USP44 CDKAL1 EPC2 ETS1 LHFPL3 SLCO4A1 PDE10A AZIN1 SETD5 ZMIZ1 CEP68 TMEM18 A1CF USP3 CEP120 CACNA2D3 PPP3CA BRAF L3MBTL3 HMGB1 QSER1 ITGA3 PPARG SPHKAP IRS1 TFAP2B H1-7 GRID1 CRHR2 DNAH7 DMRT2 SYT14 TCF4 IRS2 MTNR1B PXK OPRM1 CYTL1 CAMK2G
